Paper: PMC9009322
Source: Rummagene, which extracts columns of genes from supplementary tables. Genes are given as human symbols even where the study used another organism, and not in the table's order.

Column: jop-163-897-s002.docx-0-Unnamed_0; jop-163-897-s002.docx-1-Exploratory_cohort
Genes (62): IL10RA, CSF1, TNFRSF9, CST5, IL18, CXCL10, CD40, TNFSF12, AXIN1, IL10, IL6, CCL11, IL17A, CCL20, CCL2, TNFSF14, CCL4, SIRT2, IL17C, TNFSF10, FGF19, CD244, NTF3, CD5, IL10RB, CXCL11, SLAMF1, CXCL5, MMP10, DNER, CCL19, CCL28, CD274, CD6, CCL3, CCL7, CX3CL1, TNFSF11, CDCP1, OSM, SULT1A1, LTA, CXCL8, VEGFA, GDNF, CXCL1, TNFRSF11B, KITLG, CXCL6, CCL8, S100A12, TGFA, CXCL9, NGF, IL7, IL12B, ADA, LIFR, CCL23, CCL13, HGF, CCL25

Column: jop-163-897-s002.docx-1-Replication_cohort; jop-163-897-s002.docx-2-Unnamed_0
Genes (64): CCL4, FGF19, CXCL10, TNFSF11, CST5, HGF, CSF1, CXCL6, CXCL5, IL17A, CX3CL1, SIRT2, CCL20, TNFSF14, TNFSF12, TGFA, IL7, CCL25, CCL3, SULT1A1, CCL23, CCL8, CXCL1, NTF3, CCL13, IL10RB, IL12B, CXCL8, LIFR, TNFRSF9, IL10RA, CXCL9, CCL7, CCL11, CD8A, CD244, CDCP1, CD6, AXIN1, LTA, CXCL11, OSM, ADA, TNFSF10, MMP10, CCL28, NGF, SLAMF1, IL18, IL6, STAMBP, CD40, S100A12, KITLG, CCL2, IL10, TNFRSF11B, CD5, CD274, IL17C, VEGFA, DNER, CCL19, GDNF

Column: jop-163-897-s002.docx-3-Proteins
Genes (17): CD5, SIRT2, OSM, S100A12, TGFA, IL10RB, CCL2, CXCL6, CD40, CSF1, CD244, CD274, LIFR, CD6, HGF, TNFSF14, CXCL11

Column: jop-163-897-s002.docx-4-Proteins
Genes (18): IL10RB, CXCL6, CXCL11, LIFR, HGF, CCL3, CD40, CD244, S100A12, TGFA, TNFSF14, CD6, OSM, CSF1, CCL4, CCL2, TNFSF10, CD5
